Paper: PMC5412380
Gene lists read by software from the paper's tables and supplementary files (Rummagene). Names were converted to human gene symbols, whatever the organism studied; row order is not kept.

Column: ijms-18-00796.nxml--Gene
Caption: Syndrome (imperforate anus, hands and ears malformations and kidney abnormalities, caused by SALL1 mutations) (**Table 1**)  Genes involved in syndromic and non-syndromic CAKUTACEAGTAGTR1BMP4DSTYKEYA1FRAS1FREM1GRIP1HNF1βNOTCH2PAX2RENRETSALL1SIX1SIX2SIX5SOX17UPK3AWNT4UMOD
Genes (21): ACE, AGT, AGTR1, BMP4, DSTYK, EYA1, FRAS1, FREM1, GRIP1, NOTCH2, PAX2, REN, RET, SALL1, SIX1, SIX2, SIX5, SOX17, UMOD, UPK3A, WNT4
